Paper: PMC11983743
Gene lists read by software from the paper's tables and supplementary files (Rummagene). Names were converted to human gene symbols, whatever the organism studied; row order is not kept.

Column: 13059_2025_3545_MOESM3_ESM.csv--Factor
Genes (427): AHR, AR, ARID3A, ARID5B, ARNT, ARNT2, ASCL1, ASCL2, ATF1, ATF2, ATF3, ATF4, ATF7, ATOH1, BACH1, BACH2, BARHL1, BARX1, BARX2, BATF, BATF3, BCL11A, BCL6, BHLHE40, BMAL1, BPTF, BRCA1, CBFB, CDC5L, CDX1, CDX2, CEBPA, CEBPB, CEBPD, CEBPG, CEBPZ, CLOCK, CREB1, CREB3, CREB3L2, CREM, CTCF, CTCFL, CUX1, DBP, DLX1, DLX2, DLX4, DLX6, DUX4, E2F1, E2F2, E2F3, E2F4, E2F5, E2F6, E2F7, E2F8, EBF1, EGR1, EGR2, EGR3, EHF, ELF1, ELF2, ELF3, ELF5, ELK1, ELK3, ELK4, EMX1, EOMES, EPAS1, ERG, ESR1, ESRRA, ETS1, ETS2, ETV1, ETV4, ETV5, ETV6, ETV7, FEV, FEZF1, FLI1, FOS, FOSL1, FOSL2, FOXA1, FOXA2, FOXD2, FOXD3, FOXG1, FOXH1, FOXJ2, FOXK1, FOXM1, FOXO1, FOXO3, FOXO4, FOXP1, FOXP2, FOXP3, FOXQ1, GABPA, GATA1, GATA2, GATA3, GATA4, GATA6, GFI1B, GLI1, GLI2, GLI3, GLIS1, GLIS2, GLIS3, GMEB2, GRHL1, GRHL2, HBP1, HES1, HES7, HEY1, HIC1, HIC2, HIF1A, HINFP, HLF, HLTF, HMBOX1, HNF1A, HNF1B, HNF4A, HNF4G, HOXA1, HOXA10, HOXA11, HOXA13, HOXA2, HOXA5, HOXA9, HOXB13, HOXB4, HOXB6, HOXB7, HOXC6, HOXC8, HOXC9, HOXD11, HSF1, HSF2, IKZF1, IRF1, IRF2, IRF3, IRF4, IRF5, IRF9, ISL1, JDP2, JUN, JUNB, JUND, KLF1, KLF12, KLF13, KLF15, KLF16, KLF3, KLF4, KLF5, KLF6, KLF8, KLF9, LEF1, LHX2, LHX3, LMX1B, LYL1, MAF, MAFB, MAFF, MAFG, MAFK, MAX, MAZ, MBD2, MECOM, MECP2, MEF2A, MEF2B, MEF2C, MEF2D, MEIS1, MEIS2, MEIS3, MITF, MSX1, MXI1, MYB, MYBL2, MYC, MYCN, MYNN, MYOD1, MYOG, MZF1, NANOG, NEUROD1, NEUROG2, NFAT5, NFATC1, NFATC3, NFE2, NFE2L1, NFE2L2, NFIA, NFIC, NFIL3, NFKB1, NFKB2, NFYA, NFYB, NFYC, NKX2-1, NKX2-2, NKX2-5, NKX3-1, NR0B1, NR1H2, NR1H3, NR2C2, NR2F1, NR2F2, NR2F6, NR3C1, NR3C2, NR4A1, NR5A2, NRF1, OSR2, OTX2, OVOL2, PATZ1, PAX3, PAX5, PAX6, PAX8, PBX1, PBX2, PBX3, PDX1, PGR, PHOX2B, PITX1, PITX3, PKNOX1, POU2F1, POU2F2, POU3F2, POU5F1, PPARD, PPARG, PRDM1, PRDM14, PRDM6, PROX1, RARA, RARG, RBPJ, REL, RELA, RELB, REST, RFX1, RFX2, RFX5, RORA, RUNX1, RUNX2, RUNX3, RXRA, RXRG, SALL4, SCRT1, SCRT2, SIX1, SIX2, SMAD1, SMAD2, SMAD3, SMAD4, SMARCA5, SNAI1, SNAI2, SOX10, SOX11, SOX13, SOX15, SOX17, SOX2, SOX4, SOX9, SP1, SP2, SP3, SP4, SPDEF, SPI1, SPIB, SREBF1, SREBF2, SRF, STAT1, STAT2, STAT3, STAT4, STAT5A, STAT5B, STAT6, TAF1, TAL1, TBP, TBX21, TBX3, TBX5, TCF12, TCF4, TCF7, TCF7L1, TCF7L2, TEAD1, TEAD2, TEAD4, TFAP2A, TFAP2C, TFAP4, TFCP2, TFDP1, TGIF2, THAP1, THAP11, TLX1, TP53, TP63, TP73, UBP1, USF1, USF2, VDR, VEZF1, WT1, XBP1, YY1, ZBED1, ZBTB14, ZBTB17, ZBTB18, ZBTB33, ZBTB48, ZBTB6, ZBTB7A, ZBTB7B, ZEB1, ZFHX3, ZFP28, ZFP42, ZFP64, ZFX, ZIC2, ZIM3, ZKSCAN1, ZNF121, ZNF134, ZNF136, ZNF140, ZNF143, ZNF146, ZNF18, ZNF250, ZNF257, ZNF260, ZNF263, ZNF264, ZNF274, ZNF281, ZNF282, ZNF317, ZNF320, ZNF322, ZNF324, ZNF329, ZNF331, ZNF335, ZNF341, ZNF350, ZNF382, ZNF384, ZNF394, ZNF41, ZNF410, ZNF423, ZNF436, ZNF449, ZNF467, ZNF490, ZNF528, ZNF547, ZNF549, ZNF554, ZNF563, ZNF586, ZNF589, ZNF667, ZNF680, ZNF740, ZNF76, ZNF770, ZNF784, ZNF8, ZNF816, ZNF85, ZSCAN16, ZSCAN22, ZSCAN31

Column: 13059_2025_3545_MOESM3_ESM.csv--hoco_tf
Genes (313): AHR, ARNT, ARNT2, ASCL1, ASCL2, ATF1, ATF2, ATF3, ATF4, ATF7, ATOH1, BACH1, BACH2, BARX1, BARX2, BATF, BATF3, BCL6, BMAL1, BPTF, BRCA1, CDC5L, CDX1, CDX2, CEBPA, CEBPB, CEBPD, CEBPG, CEBPZ, CLOCK, CREB1, CREB3, CREM, CTCF, CTCFL, CUX1, DBP, DLX1, DLX2, DLX4, DLX6, DUX4, E2F1, E2F2, E2F3, E2F4, E2F5, E2F6, E2F7, E2F8, EBF1, EGR1, EGR2, EGR3, EHF, ELF1, ELF2, ELF3, ELF5, ELK1, ELK3, ELK4, EMX1, EOMES, EPAS1, ERG, ESR1, ESRRA, ETS1, ETS2, ETV1, ETV4, ETV5, ETV6, ETV7, FEV, FEZF1, FLI1, FOS, FOSL1, FOSL2, FOXA1, FOXA2, FOXD2, FOXD3, FOXG1, FOXH1, FOXJ2, FOXK1, FOXM1, FOXO1, FOXO3, FOXO4, FOXP1, FOXP2, FOXP3, FOXQ1, GABPA, GATA1, GATA2, GATA3, GATA4, GATA6, GFI1B, GLI1, GLI2, GLI3, GLIS1, GLIS2, GLIS3, GMEB2, GRHL1, GRHL2, HBP1, HES1, HES7, HEY1, HIC1, HIC2, HIF1A, HINFP, HLF, HLTF, HNF1A, HNF1B, HNF4A, HNF4G, HSF1, HSF2, IKZF1, IRF1, IRF2, IRF3, IRF4, IRF5, IRF9, ISL1, JDP2, JUN, JUNB, JUND, KLF1, KLF12, KLF13, KLF15, KLF16, KLF3, KLF4, KLF5, KLF6, KLF8, KLF9, LEF1, LHX2, LHX3, LMX1B, LYL1, MAF, MAFB, MAFF, MAFG, MAFK, MAX, MAZ, MBD2, MECOM, MECP2, MEF2A, MEF2B, MEF2C, MEF2D, MEIS1, MEIS2, MEIS3, MITF, MSX1, MXI1, MYB, MYC, MYCN, MYNN, MYOD1, MYOG, MZF1, NANOG, NEUROG2, NFAT5, NFE2, NFIA, NFIC, NFIL3, NFKB1, NFKB2, NFYA, NFYB, NFYC, NR0B1, NR1H2, NR1H3, NR2C2, NR2F6, NR3C1, NR3C2, NR4A1, NR5A2, NRF1, OSR2, OTX2, OVOL2, PATZ1, PAX3, PAX5, PAX6, PAX8, PBX1, PBX2, PBX3, PDX1, PITX1, PITX3, PPARD, PPARG, PRDM1, PRDM6, PROX1, RARA, RARG, RBPJ, REL, RELB, REST, RFX1, RFX2, RFX5, RORA, RUNX1, RUNX2, RUNX3, RXRA, RXRG, SALL4, SCRT1, SCRT2, SIX1, SIX2, SMAD1, SMAD2, SMAD3, SMAD4, SNAI1, SNAI2, SOX10, SOX11, SOX13, SOX15, SOX17, SOX2, SOX4, SOX9, SP1, SP2, SP3, SP4, SPDEF, SPI1, SPIB, SRF, STAT1, STAT2, STAT3, STAT4, STAT6, TAF1, TAL1, TBP, TBX21, TBX3, TBX5, TCF12, TCF4, TCF7, TEAD1, TEAD2, TEAD4, TFAP4, TFCP2, TFDP1, TGIF2, THAP1, TLX1, TP53, TP73, USF1, USF2, VDR, VEZF1, WT1, XBP1, ZBED1, ZBTB6, ZEB1, ZFHX3, ZFP28, ZFP42, ZFX, ZIC2, ZIM3, ZNF146, ZNF18, ZNF41, ZNF76, ZNF8, ZNF85
